Paper: PMC10733194
Source: Rummagene, which extracts columns of genes from supplementary tables. Genes are given as human symbols even where the study used another organism, and not in the table's order.

Column: pgad420.nxml--Gene_name
Caption: PCR Detection System (Bio-Rad). qPCR primers used in this study are listed in Table **3**  qPCR primers used in this studyYWHABYWHAEYWHAZYWHAGRPL4PLIN1ADIPOQ
Genes (7): ADIPOQ, PLIN1, RPL4, YWHAB, YWHAE, YWHAG, YWHAZ
